Paper: PMC3038977 (part 3 of 3)
Source: Rummagene, which extracts columns of genes from supplementary tables. Genes are given as human symbols even where the study used another organism, and not in the table's order.

Column: 1471-2407-11-30-S4.TXT--name
Caption: ChIP on chip identifies c-Myb target genes. (A) ChIP-on-chip was performed with anti-Myb antibodies 1**4**  Additional file 4The ChIP-on-chip results obtained using estrogen-deprived then beta-estradiol stimulated cells and antibody 1.1 (tab-delimited text file)  Click here for file
Genes (2402): AAAS, AAR2, ABCB7, ABCC11, ABCC5, ABCF1, ABCF2, ABHD12B, ABI3BP, ABR, ABT1, ACAD8, ACAD9, ACADSB, ACBD7, ACE2, ACIN1, ACKR3, ACOD1, ACOT7, ACP2, ACSF3, ACSL3, ACSL6, ACSM5, ACTA2, ACTN4, ACTRT1, ACVR2A, ADAM20, ADAM7, ADAMTS12, ADAMTS6, ADAMTS8, ADAMTS9, ADARB1, ADCY7, ADCYAP1, ADCYAP1R1, ADGB, ADGRB3, ADGRF5, ADGRL4, ADGRV1, ADH1B, ADIPOR1, ADO, ADORA1, ADPRM, ADRB1, AEN, AFAP1L2, AFDN, AGK, AGPAT1, AGPS, AGTR2, AGTRAP, AHCYL1, AHRR, AIFM3, AJUBA, AKAP1, AKAP10, AKAP13, AKAP5, AKAP8, AKIP1, AKR1A1, ALCAM, ALDH1A1, ALDH1A2, ALDH7A1, ALDOC, ALG10, ALG10B, ALG14, ALKBH3, ALKBH8, ALS2, AMD1, AMELX, AMER1, AMER2, AMOT, AMOTL1, ANAPC16, ANGPT2, ANGPTL5, ANGPTL7, ANKDD1A, ANKEF1, ANKRD1, ANKRD11, ANKRD13C, ANKRD22, ANKRD27, ANKRD29, ANKRD33B, ANKRD49, ANKS1B, ANKS6, ANO7, ANP32A, ANTXR1, ANTXR2, ANXA10, ANXA13, ANXA2, AOPEP, AP1B1, AP1G1, AP2A1, AP2M1, AP3S2, APBB1IP, APCDD1, APLP2, APOA1, APOL5, APPL1, APPL2, APRT, ARF6, ARHGAP11A, ARHGAP17, ARHGAP18, ARHGAP25, ARHGAP29, ARHGEF33, ARHGEF39, ARHGEF6, ARIH1, ARL17A, ARL3, ARL4C, ARMC2, ARMC5, ARMCX5, ARMH1, ARMH4, ARNT2, ARPC2, ARPP19, ARRDC4, ART3, ART4, ARTN, ASAH2, ASAP2, ASB11, ASB12, ASB5, ASCL1, ASCL2, ASGR1, ASH1L, ASPA, ASPH, ASPN, ATG14, ATG3, ATG4C, ATIC, ATL1, ATL2, ATOH7, ATP11A, ATP13A2, ATP1A2, ATP2A2, ATP2C1, ATP5IF1, ATP5MG, ATP6V0A4, ATP6V0C, ATP9A, ATRN, ATXN10, ATXN7L2, AWAT2, B4GALT2, B4GALT3, BABAM2, BACE2, BACH1, BACH2, BAIAP2, BANF1, BANF2, BAP1, BAZ1A, BBC3, BBS4, BBX, BCAS3, BCL10, BCL2L11, BCL2L13, BCL6, BCL7A, BCLAF3, BCS1L, BDH1, BDKRB1, BDNF, BEND5, BEST2, BEST3, BET1, BFSP2, BHLHE40, BMAL2, BMP7, BMPER, BMX, BNIP5, BPGM, BPIFA2, BPIFC, BRD8, BRI3, BRINP3, BRIP1, BRPF1, BRS3, BSN, BTBD9, BTC, BTG2, BTN1A1, BTN2A1, BTN3A1, BUB1, BZW1, C11orf16, C12orf43, C12orf60, C14orf119, C14orf93, C15orf40, C18orf21, C1QL4, C1QTNF4, C1orf105, C1orf21, C1orf216, C1orf54, C2CD3, C2CD4A, C2orf76, C3, C3orf52, C3orf62, C4BPA, C4orf50, C5orf22, C5orf34, C6orf47, C6orf62, C6orf89, C7orf25, CA1, CABCOCO1, CABP2, CACNB4, CACNG3, CACYBP, CADPS, CALCA, CALM3, CAMK1D, CAMK2A, CAMP, CAPN10, CAPN14, CAPRIN2, CAPZA1, CARHSP1, CARMIL1, CASD1, CASP1, CASP14, CASP3, CASP4, CATSPERG, CATSPERT, CAV2, CAVIN1, CBR4, CC2D1A, CC2D2A, CCDC106, CCDC112, CCDC120, CCDC15, CCDC150, CCDC157, CCDC33, CCDC51, CCDC6, CCDC80, CCDC83, CCDC89, CCDC9, CCDC97, CCK, CCL11, CCL20, CCL28, CCN2, CCNB2, CCNB3, CCNE1, CCNH, CCNK, CCNO, CCR2, CCRL2, CCZ1B, CD101, CD177, CD180, CD244, CD300LD, CD63, CD70, CD83, CD86, CD96, CDC123, CDC14A, CDC20, CDC25A, CDC26, CDC42, CDC42EP2, CDH11, CDH17, CDHR1, CDHR3, CDK1, CDK16, CDK5R2, CDK7, CDKL2, CDKN2AIP, CDNF, CDR2, CDS1, CDX2, CDYL2, CELF2, CELF6, CEMP1, CENPQ, CENPS, CENPU, CEP152, CEP170, CEP290, CEP85L, CER1, CERK, CERS4, CES2, CETN2, CFAP20, CFAP36, CFAP58, CHAC2, CHD6, CHLSN, CHRNA5, CHSY3, CIART, CIMIP2C, CIMIP6, CINP, CIROZ, CIT, CITED4, CKMT2, CLASRP, CLCN3, CLCN6, CLDN16, CLDN24, CLDN8, CLEC1B, CLEC4A, CLEC4D, CLIC5, CLK4, CLSTN3, CLTC, CLUL1, CLVS1, CLVS2, CMC1, CMTM1, CNGA4, CNIH2, CNIH3, CNNM2, CNOT11, CNPY4, CNTN6, CNTROB, COASY, COG1, COG3, COL16A1, COL22A1, COL2A1, COLGALT2, COMMD9, COP1, COPS2, COPS4, COPS7B, COPS8, COQ2, COQ3, COX10, COX11, COX7A2L, CPA3, CPA4, CPEB4, CPED1, CPNE1, CPNE8, CPOX, CPPED1, CPXCR1, CR1, CRADD, CREB3, CREB3L2, CREBL2, CREBZF, CRY1, CSAD, CSF1R, CSNK2B, CSPP1, CSRNP2, CSTF3, CTIF, CTNNB1, CTNND2, CTR9, CTSB, CTSV, CTTNBP2, CUEDC1, CUL3, CUL4A, CUTA, CWC22, CXCL1, CXCL13, CXCL3, CXCR5, CXorf38, CYB5B, CYB5R2, CYCS, CYP11A1, CYP17A1, CYP19A1, CYP2E1, CYREN, CYRIA, CYRIB, CYTH1, CYTH2, CYTH3, DAB2, DAD1, DAGLA, DALRD3, DARS2, DBF4B, DCHS1, DCHS2, DCK, DCLRE1B, DCST2, DCTPP1, DDAH1, DDC, DDTL, DDX24, DDX27, DDX46, DDX5, DDX55, DDX56, DDX59, DDX6, DECR1, DEDD, DEDD2, DEFB112, DEFB124, DEFB129, DENND1A, DESI2, DGCR2, DGCR6, DGKZ, DHX38, DHX8, DIDO1, DIPK2A, DLG5, DLST, DLX5, DMAP1, DMC1, DMD, DMTF1, DNAI4, DNAJB2, DNAJB6, DNAJB8, DNAJB9, DNAJC13, DNAJC16, DNAJC4, DNAJC7, DNAL1, DNASE1L3, DNM3, DNMBP, DOCK1, DPCD, DPF3, DPH3, DPH5, DPP8, DPY19L3, DR1, DRC1, DRC5, DRG1, DSCAM, DTNBP1, DTWD1, DUS2, DUSP12, DUSP16, DUSP18, DUSP19, DUSP22, DUSP3, DUSP4, DUSP5, DXO, DYNLRB2, DYNLT1, DYNLT2, DYRK1B, DZIP1, DZIP3, E2F5, E2F6, E2F8, EBNA1BP2, ECI1, ECM2, EDNRA, EED, EEF1A1, EFCAB11, EFCAB13, EFEMP1, EFHC1, EFHD2, EIF2B2, EIF2B5, EIF3B, EIF3I, EIF3J, EIF4A3, EIF5A, ELAVL2, ELMO2, ELMOD2, ELMOD3, ELP1, EMB, EMC1, EME1, EMILIN1, EML2, EN1, ENC1, ENO1, ENO2, ENO4, ENOX1, ENOX2, ENTPD3, EPAS1, EPC1, EPC2, EPHA3, EPN1, EPPIN, EPYC, ERICH1, ERMP1, ERRFI1, ESAM, ESR2, ESRRG, ETNK2, ETS1, ETS2, ETV1, ETV3, EXD2, EXO1, EXOC5, EXOC8, EXOSC4, EXT1, EYA1, FAHD2B, FAIM2, FAM120A, FAM120B, FAM124A, FAM131A, FAM135B, FAM177B, FAM181A, FAM181B, FAM199X, FAM221B, FAM91A1, FAM9A, FAR1, FASTKD2, FAT4, FBRS, FBXL14, FBXL20, FBXO30, FBXO33, FBXO38, FBXO39, FBXO42, FBXO46, FBXO48, FBXO8, FBXO9, FBXW11, FCAMR, FCER1G, FCRL3, FCRLB, FEN1, FEV, FFAR4, FGF10, FGF5, FGF7, FGF9, FHIP2A, FIG4, FILIP1, FIS1, FITM2, FJX1, FLAD1, FLCN, FLG2, FLI1, FLT1, FLVCR2, FMC1, FMNL2, FMNL3, FMR1NB, FNBP1L, FNDC1, FNDC3B, FOXA2, FOXE1, FOXF1, FOXF2, FOXI2, FOXN3, FOXP1, FOXP3, FOXP4, FPGS, FRA10AC1, FRMD4B, FSD2, FSIP2, FSTL4, FSTL5, FTHL17, FTSJ3, FUBP3, FXYD3, FYB1, FYB2, FYCO1, FYN, FYRD1, FZD3, FZD7, G0S2, G2E3, GAB2, GABPA, GABRA2, GABRA6, GABRB2, GABRE, GABRR2, GALM, GALNT10, GALNT13, GALNT6, GAPVD1, GART, GAS1, GAS6, GASK1A, GASK1B, GBP5, GC, GCA, GCN1, GDE1, GDF11, GDPD1, GEMIN5, GEMIN6, GEN1, GFOD2, GGA1, GGA3, GGPS1, GHITM, GHR, GIGYF2, GIMAP4, GINS1, GINS4, GJB2, GJC1, GJD2, GK2, GKN1, GLA, GLB1L, GLB1L2, GLDC, GLP2R, GLRA3, GLRX2, GLRX5, GLS, GLUL, GM2A, GMPPB, GMPR, GMPR2, GNAO1, GNG2, GNL3, GNPDA1, GON4L, GORAB, GOSR1, GPATCH2L, GPBAR1, GPC3, GPER1, GPM6A, GPR101, GPR107, GPR12, GPR139, GPR151, GPR156, GPR160, GPR173, GPR174, GPR27, GPR33, GPR39, GPR65, GPR88, GPRC6A, GPRIN1, GPRIN3, GPX2, GRAMD2B, GRB10, GRB2, GREM2, GRIN3A, GRK2, GRK4, GRN, GRP, GRPEL2, GSDMA, GSK3B, GSTA4, GSTCD, GTF2A1, GTF2H1, GTPBP2, GUCD1, GUCY1A2, GUCY1B1, H2AC6, H2AX, H3-3A, H4C8, HACL1, HADH, HAND1, HAND2, HAO1, HASPIN, HAVCR1, HBG2, HBP1, HBS1L, HDAC1, HDAC11, HDAC3, HDX, HEATR3, HEBP2, HEPACAM2, HEPH, HERC2, HERC4, HERPUD2, HEY1, HHATL, HHIPL2, HIKESHI, HINT1, HIPK2, HIRA, HIVEP1, HK1, HKDC1, HMG20A, HMGB1, HMGXB4, HNRNPA1, HNRNPA2B1, HNRNPH2, HNRNPU, HNRNPUL1, HNRNPUL2, HOOK1, HORMAD2, HOXA1, HOXA4, HOXB13, HOXB2, HOXB3, HOXB8, HP1BP3, HPCAL4, HS6ST3, HSCB, HSD17B10, HSD17B14, HSP90AB1, HSPA12B, HSPA1B, HSPA4, HSPA6, HSPE1, HTR2A, HUS1B, HYAL2, HYCC2, HYI, HYKK, IFFO2, IFI44, IFIT1, IFNA2, IFRD1, IFT57, IFT70A, IGF1R, IGFBP1, IGFBP3, IGFL4, IGFN1, IGSF21, IGSF3, IGSF9B, IKBIP, IL12A, IL18BP, IL18R1, IL1RAPL2, IL2, IL20RB, IL21, IL33R, IL5RA, IL7, IL9, IMP3, IMPG2, ING4, INHA, INO80E, INPP5K, INSC, INSIG2, INSYN1, INTS9, IQSEC3, IREB2, IRF2BP1, IRF2BP2, IRGQ, IRS4, IRX2, ISL1, ISL2, ITFG2, ITGA6, ITGA8, ITGA9, ITGB8, ITGBL1, ITM2A, ITPA, ITPK1, ITPRIP, ITPRIPL1, JKAMP, JTB, JUN, KALRN, KANSL1, KAT6B, KATNAL1, KAZN, KBTBD12, KBTBD7, KCNA10, KCNA3, KCNB2, KCNC2, KCNC3, KCNC4, KCND2, KCNE4, KCNH8, KCNIP3, KCNJ2, KCNJ3, KCNK10, KCNK2, KCNN3, KCNN4, KCNQ5, KCNS3, KCNV1, KCTD12, KCTD17, KCTD20, KDELR2, KDM4C, KDM5A, KDM8, KHNYN, KIAA0319, KIAA0319L, KIAA0513, KIAA1328, KIAA1549, KIAA1549L, KIAA1958, KIF16B, KIF22, KIF5B, KIF6, KIR2DL1, KL, KLC3, KLC4, KLF10, KLF12, KLF6, KLHDC7A, KLHDC8B, KLHL15, KLHL3, KLHL30, KLRG1, KMT2C, KMT2D, KMT2E, KPNA3, KPNA5, KRT10, KRT13, KRT19, KRT2, KRT26, KRT37, KRT74, KRT77, KRT79, KRT80, KRTAP10-4, KRTAP11-1, KRTAP12-3, KRTAP19-8, KRTAP21-1, KRTAP23-1, KRTAP24-1, KRTAP5-2, LAMB2, LAMB4, LAMTOR1, LAMTOR3, LAMTOR4, LAMTOR5, LARGE1, LATS1, LCE1A, LCE3A, LCMT2, LDB2, LDOC1, LEF1, LEKR1, LGALS8, LGALSL, LGI2, LGMN, LHFPL1, LHFPL6, LHX6, LHX9, LIAT1, LIN9, LINGO4, LINS1, LIPE, LLPH, LMAN2L, LMBRD1, LMOD3, LNPK, LNX2, LOC124900286, LOC400499, LONRF2, LPAR4, LPCAT2, LPIN1, LPP, LRAT, LRCH1, LRFN5, LRIF1, LRIG3, LRIT1, LRPPRC, LRRC14B, LRRC15, LRRC25, LRRC27, LRRC3, LRRC31, LRRC38, LRRC4, LRRC49, LRRC4C, LRRC53, LRRC59, LRRC8B, LRRC8D, LRRK1, LRTM1, LRTM3, LSM2, LSS, LUC7L, LUC7L2, LY6G6C, LYAR, LYRM2, LYSMD1, LYZ, LZTFL1, M6PR, MAB21L2, MAB21L3, MACIR, MACROH2A2, MAD2L1, MAEL, MAGEB18, MAGEC2, MAGI3, MAJIN, MAK16, MAL2, MAN1A2, MANEAL, MANF, MAP2K6, MAP3K13, MAP3K15, MAP3K19, MAP3K7, MAP3K8, MAP4, MAP6, MAPDA, MAPK10, MAPK7, MAPK8IP3, MAPKAP1, MAPKAPK5, MAPRE1, MAPT, MARCHF8, MARCO, MARK2, MAU2, MBOAT1, MCCC1, MCM10, MCOLN3, MCRS1, MCTP2, MCU, MDGA2, MDH1B, ME3, MEA1, MECOM, MECP2, MECR, MED12, MED27, MED28, MED7, MEDAG, MEF2C, MEF2D, MEGF11, MEGF8, MEIOC, MESP2, METTL13, METTL17, METTL21C, METTL25B, METTL3, METTL5, MFAP3, MFAP3L, MFSD1, MFSD6L, MGAT1, MGAT4B, MGAT5B, MGMT, MICAL1, MIDEAS, MIER2, MIX23, MLEC, MMAA, MMACHC, MMADHC, MMP1, MMP10, MMP13, MMP3, MND1, MOB3C, MOCS1, MOGAT1, MON1B, MORC2, MORF4L2, MOSMO, MOSPD3, MPDZ, MPHOSPH10, MPI, MPL, MPP2, MPRIP, MRFAP1, MRFAP1L1, MRGPRE, MRO, MROH1, MRPL1, MRPL14, MRPL16, MRPL22, MRPL32, MRPL41, MRPL9, MRPS16, MRPS2, MRPS33, MRPS35, MRPS7, MRTFA, MS4A10, MSH3, MSI2, MSMO1, MSR1, MSRB3, MSTO1, MTAP, MTFMT, MTHFD2L, MTHFR, MTHFS, MTIF3, MTM1, MTMR3, MTMR4, MTNAP1, MTNR1B, MTPN, MTRF1, MTRF1L, MTRR, MTX3, MUC12, MUC21, MUCL3, MX1, MXI1, MXRA5, MYC, MYCBP2, MYH1, MYH10, MYH15, MYH2, MYO9A, MYOD1, MYOG, MYOT, MYOZ3, MYRFL, MZF1, NAB1, NAE1, NALCN, NALF2, NAMPT, NANP, NAP1L4, NAPA, NAPSA, NARS2, NAT16, NAT2, NAXD, NBEA, NBR1, NCAM2, NCAPH2, NCBP2L, NCKIPSD, NCOA6, NCOA7, NCS1, NDC80, NDP, NDUFA5, NDUFAF7, NECAP1, NECTIN4, NEURL1B, NFATC2IP, NFX1, NFYA, NHERF1, NHERF4, NHLRC3, NHS, NHSL2, NID1, NIFK, NIN, NIPAL2, NKIRAS1, NKRF, NKX2-5, NKX3-2, NLGN1, NLGN2, NLGN4X, NLRP13, NLRP14, NLRP4, NLRP9, NMD3, NNAT, NNT, NODAL, NOPCHAP1, NOVA1, NOVA2, NOX4, NPAS3, NPC1L1, NPFF, NPL, NPM3, NR1D1, NR1H4, NR2C1, NR4A1, NR4A3, NR6A1, NRAS, NRBP1, NRGN, NRM, NRP2, NRROS, NSF, NSUN2, NT5C, NTM, NTPCR, NUB1, NUBPL, NUCLEOLIN, NUDT10, NUDT11, NUDT2, NUDT4, NUF2, NUFIP1, NUP133, NUP155, NUP205, NUP214, NUP37, NUP62CL, NUP98, NUTF2, NXT2, NYNRIN, OAT, ODAM, OFD1, OGDH, OGG1, OLFM2, OLFML1, OPA3, OR10H2, OR10S1, OR11H4, OR12D3, OR1E1, OR1E2, OR1J2, OR1N1, OR2A2, OR2A42, OR2B8, OR2T2, OR2T35, OR2Y1, OR4C3, OR4C6, OR4D9, OR4F17, OR4F21, OR51A2, OR52B4, OR52E4, OR52H1, OR52W1, OR5A1, OR5AK2, OR5AU1, OR5L2, OR6C2, OR6K2, OR6T1, OR8B12, OR8G1, OR9Q2, ORC5, OSER1, OSR2, OSTC, OTOG, OTOGL, OTUD4, OTUD6B, OVOL3, OXGR1, OXR1, OXSM, OXSR1, P2RY1, P2RY12, P2RY13, P3H2, P4HA2, PABIR1, PABIR2, PACRGL, PACSIN2, PAF1, PAIP2, PAK3, PANX3, PAPLN, PAPPA2, PAQR6, PARM1, PARP2, PARP6, PARP8, PARVB, PASK, PATZ1, PAWR, PBLD, PCARE, PCBP1, PCDHB10, PCDHB12, PCDHB15, PCDHB2, PCDHB3, PCF11, PCGF1, PCID2, PCMTD2, PCNP, PCNX2, PCSK1, PCSK2, PCSK7, PCSK9, PCYOX1L, PDCD4, PDE1C, PDE3B, PDE4A, PDE4D, PDE6B, PDE8A, PDE9A, PDHX, PDIA5, PDIA6, PDK2, PDK3, PDLIM7, PDPN, PDRG1, PDS5A, PDS5B, PDXDC1, PDZD8, PEA15, PELI1, PELI2, PER1, PER2, PEX3, PEX7, PFDN2, PFKFB2, PFKFB4, PGAP3, PGBD4, PGF, PGLYRP4, PGPEP1L, PHACTR3, PHAF1, PHF11, PHF21A, PHYHIPL, PI4KB, PIANP, PIAS3, PIGC, PIGH, PIGM, PIGO, PIH1D1, PIK3R3, PIP4K2C, PITPNA, PITPNB, PJA1, PKD2L2, PKDREJ, PKP1, PLA2G15, PLA2G4D, PLA2G6, PLAAT1, PLAC1, PLAGL2, PLCH1, PLCL2, PLD5, PLEKHA1, PLEKHA6, PLEKHD1, PLEKHG7, PLEKHM2, PLEKHS1, PLPPR4, PLRG1, PLXNC1, PLXND1, PMEPA1, PMPCB, PNISR, PNKP, PNLIP, PNMA3, PNOC, PNPLA4, PNPLA6, PNPO, PNRC1, POC1B, POFUT1, POLA2, POLD1, POLR1A, POLR1C, POLR1D, POLR1F, POLR1H, POLR2D, POLR2G, POLR3A, POLR3E, POLR3F, PON1, PON2, POSTN, POU3F3, POU4F1, POU4F2, PPARG, PPFIA1, PPFIBP1, PPIF, PPIL4, PPIP5K2, PPM1F, PPM1H, PPP1R12C, PPP1R2, PPP1R2C, PPP1R3B, PPP2R1B, PPP2R2B, PPP2R2D, PPP5C, PPT1, PPT2, PRAMEF19, PRDM11, PRDM8, PRDX1, PRDX4, PRDX6, PREB, PRELID2, PRELID3B, PREP, PRICKLE2, PRICKLE3, PRIMA1, PRKAB1, PRKAG1, PRKAG2, PRKAG3, PRKAR1A, PRKD1, PRKD2, PRLH, PRM1, PRMT8, PRND, PROC, PROM1, PROSER1, PRPF38A, PRPF4, PRPH2, PRR11, PRR23B, PRR32, PRRG3, PRRX1, PRSS35, PRSS37, PRUNE2, PSG9, PSMC1, PSMC3IP, PSMC5, PSME2, PSME3, PTCD3, PTGDR, PTGER3, PTGS1, PTP4A3, PTPN20, PTPN22, PTPN23, PTPN3, PTPN6, PTPRB, PTPRR, PTPRU, PUS10, PXN, PYDC1, PYM1, QARS1, QKI, QRSL1, QSER1, QSOX2, QTRT1, R3HCC1L, RAB10, RAB11A, RAB13, RAB17, RAB25, RAB28, RAB31, RAB38, RAB3GAP2, RAB40A, RAB40C, RAB5IF, RAB8A, RAB9A, RACK1, RAD23A, RADX, RAF1, RAI14, RALB, RALGPS1, RALGPS2, RANBP17, RAP1GAP, RAP2A, RASA2, RASA3, RASAL2, RASGRF1, RASSF2, RB1CC1, RBBP6, RBBP7, RBBP8, RBM19, RBM48, RBM6, RBMX2, RBSN, RC3H2, RCHY1, RCOR3, RECK, REEP5, REG4, REM2, REPS1, RETREG3, RETSAT, REV3L, RFPL3, RFTN1, RFX3, RFX4, RFX5, RGL1, RGS20, RHOXF1, RIBC1, RIBC2, RIC8B, RIIAD1, RIOX1, RIOX2, RIPOR2, RIPPLY3, RLF, RLIM, RLN2, RMND5A, RMP64, RNASE10, RNASEH2A, RNF11, RNF111, RNF146, RNF186, RNF216, RNF26, RNF38, RO60, ROBO3, RPE, RPGR, RPL19, RPL21, RPL31, RPL35, RPL35A, RPL4, RPP25L, RPP30, RPS6, RPTN, RPTOR, RSKR, RSU1, RTF2, RTN4IP1, RTP1, RUBCNL, RUNDC3B, RUNX1T1, RUVBL2, RXFP3, RXRG, S100A11, S100A7A, S100A8, S100Z, SACK1D, SACK1F, SAE1, SAFB2, SAMD3, SAR1A, SAXO2, SCFD2, SCN3B, SCN7A, SCP2D1, SCUBE2, SCYL1, SDAD1, SDCBP2, SDCCAG8, SDF4, SDHAF3, SDHD, SDK1, SDR39U1, SEC22A, SEC22C, SEC24D, SEC31B, SEC61A1, SEC61G, SEC62, SEL1L, SELE, SELENOH, SELENOS, SELENOV, SEMA4A, SEMA4C, SEMA6B, SENP2, SEPTIN2, SEPTIN6, SEPTIN9, SERBP1, SERPINA1, SERPINA5, SERPINA6, SERPINB1, SERPINB5, SERPINF1, SERTAD2, SETD5, SETD7, SETD9, SETMAR, SF1, SF3B4, SF3B5, SF3B6, SFRP5, SFTPA1, SFTPA2, SFXN3, SGF29, SGIP1, SGMS1, SGO1, SGSM3, SH3BP4, SH3GLB2, SH3PXD2A, SHANK2, SHCBP1L, SHE, SHH, SHISA3, SIAE, SIAH1, SIGLEC15, SIK3, SIKE1, SIL1, SIPA1L2, SIRAL2, SIRPG, SKIDA1, SLC10A4, SLC15A3, SLC15A5, SLC16A10, SLC16A4, SLC17A8, SLC1A1, SLC1A2, SLC22A2, SLC22A8, SLC22A9, SLC23A2, SLC24A4, SLC25A12, SLC25A18, SLC25A28, SLC25A44, SLC26A4, SLC26A5, SLC26A7, SLC27A1, SLC27A2, SLC2A12, SLC31A1, SLC35B3, SLC35D4, SLC35F1, SLC35F3, SLC35F4, SLC35G3, SLC36A3, SLC37A2, SLC38A2, SLC38A5, SLC39A2, SLC39A7, SLC40A1, SLC44A1, SLC44A4, SLC45A2, SLC46A1, SLC4A4, SLC4A5, SLC4A7, SLC5A12, SLC61A1, SLC6A13, SLC6A15, SLC6A19, SLC71A2, SLC7A1, SLC7A11, SLC7A5, SLC7A6OS, SLC8A1, SLC8B1, SLC9B1, SLCO2B1, SLFN5, SLIT1, SLITRK2, SLITRK3, SLITRK4, SLU7, SLX1A, SLX1B, SLX4, SMAD3, SMAD6, SMARCA1, SMARCC1, SMG6, SMG7, SMIM19, SMIM21, SMO, SMPDL3A, SMYD2, SNAP29, SNAPC5, SNRNP200, SNX12, SOD1, SORBS1, SOX3, SOX4, SOX6, SP2, SP4, SP5, SP7, SPAG17, SPAG8, SPAG9, SPAM1, SPATA12, SPATA25, SPATA3, SPATA33, SPDEF, SPIN2A, SPIN2B, SPINK1, SPINK7, SPMIP4, SPMIP5, SPOCK3, SPP1, SPPL2A, SPR, SPRR2D, SPRTN, SRA1, SRARP, SRCAP, SREK1, SRFBP1, SRGAP1, SRGAP2B, SRGAP2C, SRPRB, SRRD, SRSF7, SSPN, SSR1, SSTR2, ST18, ST3GAL3, ST6GAL2, ST7L, STAB2, STAG1, STAP1, STARD13, STARD3, STARD5, STARD8, STEAP1, STEAP1B, STEAP4, STK16, STK17A, STK24, STK25, STK32B, STK33, STOML1, STON2, STRIP1, STRN3, STT3B, STX1B, STX3, STX4, STYXL2, SUCNR1, SUMO4, SUPT4H1, SUPT6H, SUSD4, SUV39H2, SV2C, SWT1, SYDE2, SYNGAP1, SYNJ2, SYNPO2L, SYNPR, SYS1, SYTL2, SZRD1, TAAR8, TAF1A, TAF3, TAF5L, TANC2, TAOK2, TAS2R1, TAS2R3, TAS2R7, TATDN3, TBC1D1, TBC1D10B, TBC1D2, TBC1D21, TBC1D4, TBCK, TBR1, TBX15, TCEAL4, TCEAL8, TCERG1L, TCF4, TCHH, TCIM, TCL1B, TCP11L2, TCTN3, TDRD7, TEAD1, TENM1, TEPSIN, TERT, TEX13B, TEX264, TEX9, TFE3, TGDS, TGIF1, THAP12, THAP2, THNSL1, THNSL2, TICRR, TIMM10B, TIMM8A, TIMM8B, TIPRL, TLCD3A, TLCD3B, TLCD5, TLE3, TLL1, TLN1, TM6SF1, TM9SF2, TM9SF4, TMA16, TMCC2, TMCO5A, TMED3, TMEM106B, TMEM11, TMEM131, TMEM132A, TMEM132B, TMEM14A, TMEM154, TMEM165, TMEM200A, TMEM203, TMEM25, TMEM254, TMEM258, TMEM26, TMEM263, TMEM267, TMEM31, TMEM38B, TMEM52B, TMEM63A, TMEM64, TMEM68, TMEM74B, TMEM81, TMEM86A, TMEM89, TMEM9, TMPRSS2, TMPRSS7, TMTC2, TNFAIP2, TNFAIP3, TNFSF11, TNFSF15, TNIP1, TNK1, TNMD, TNPO1, TNRC6B, TNS2, TOB1, TOB2, TOP2B, TOPAZ1, TPD52, TPD52L3, TPGS2, TPM3, TPO, TPP1, TPPP2, TPRA1, TPRG1L, TPRKB, TRAFD1, TRAK2, TRAPPC13, TRAPPC3L, TRDN, TRERF1, TRIM27, TRIM32, TRIM35, TRIM39, TRIM4, TRIM41, TRIM44, TRIM56, TRIM68, TRIML2, TRIO, TRIQK, TRMT1L, TRMT2A, TRMT44, TRPV6, TSACC, TSC1, TSC22D3, TSGA10, TSHR, TSHZ3, TSPAN3, TSPAN9, TSR2, TSSK1B, TTC17, TTC21A, TTC21B, TTC23L, TTC32, TTC33, TTC7A, TTF2, TTLL5, TTPA, TTR, TUBG1, TULP2, TULP3, TUT1, TUT4, TVP23B, TWNK, TXK, TXNDC11, TXNDC2, TXNRD1, TYW2, TYW3, U2AF2, UAP1, UBA1, UBA5, UBAC2, UBD, UBE2E3, UBE2Q2, UBE2U, UBE3A, UBE4B, UBL3, UBL4B, UBP1, UBQLNL, UBR4, UBTD2, UBXN4, UCHL5, UCK2, UCN3, UFD1, UGP2, ULBP1, UMPS, UNC5CL, UNK, UPF3A, UQCC2, URB1, URGCP, USH1C, USP1, USP14, USP24, USP30, USP35, USP7, USPL1, UST, UTP23, UTP25, UTP3, UXS1, VAMP3, VASH1, VAV3, VBP1, VCAM1, VCPIP1, VGF, VIP, VKORC1L1, VLDLR, VMA22, VMO1, VMP1, VOPP1, VPS37A, VPS72, VRK2, VTN, WAC, WASF1, WASHC2A, WASHC2C, WDR1, WDR26, WDR35, WDR4, WDR49, WDR55, WDR6, WDR75, WDSUB1, WFDC2, WNT4, WNT5A, WSB1, WWOX, WWP1, XAB2, XCR1, XK, XKR8, XPO1, XRCC5, XXYLT1, XYLT1, YARS2, YBEY, YPEL2, YWHAB, YWHAQ, YWHAZ, YY1AP1, ZBBX, ZBTB18, ZBTB25, ZBTB34, ZBTB37, ZBTB40, ZBTB48, ZBTB7B, ZBTB9, ZC3H12C, ZC3H15, ZC3H6, ZCCHC2, ZCCHC9, ZDHHC16, ZDHHC3, ZDHHC6, ZEB2, ZFAND1, ZFP36L2, ZFP69, ZFYVE1, ZFYVE26, ZFYVE9, ZHX1, ZIC4, ZKSCAN1, ZKSCAN2, ZMAT4, ZMYM4, ZMYM6, ZMYND12, ZMYND19, ZNF135, ZNF14, ZNF142, ZNF160, ZNF177, ZNF195, ZNF212, ZNF215, ZNF226, ZNF227, ZNF236, ZNF25, ZNF256, ZNF257, ZNF277, ZNF280D, ZNF300, ZNF304, ZNF322, ZNF346, ZNF358, ZNF384, ZNF407, ZNF41, ZNF415, ZNF449, ZNF45, ZNF462, ZNF468, ZNF471, ZNF48, ZNF502, ZNF516, ZNF519, ZNF521, ZNF560, ZNF568, ZNF580, ZNF599, ZNF605, ZNF619, ZNF620, ZNF621, ZNF626, ZNF629, ZNF654, ZNF66, ZNF668, ZNF701, ZNF71, ZNF721, ZNF729, ZNF74, ZNF749, ZNF75D, ZNF773, ZNF783, ZNF791, ZNF808, ZNF862, ZNG1A, ZNG1B, ZNG1C, ZNG1E, ZP4, ZPBP, ZRANB1, ZRANB2, ZRANB3, ZSCAN20, ZSCAN23, ZSCAN9, ZW10, ZZEF1
